Paper: PMC1140755
Gene lists read by software from the paper's tables and supplementary files (Rummagene). Names were converted to human gene symbols, whatever the organism studied; row order is not kept.

Column: gki608.nxml--Nuclease
Caption: to be required for the processing of rRNA, tRNA, snoRNA, snRNA and mRNA introns (**Table 1**)  Yeast RNA nucleases and their principal known RNA targetsRRP46MTR3RRP6POP1POP4RNT1RAT1XRN1
Genes (6): EXOSC10, EXOSC5, EXOSC6, POP1, POP4, XRN1
